Paper: PMC12631076
Gene lists read by software from the paper's tables and supplementary files (Rummagene). Names were converted to human gene symbols, whatever the organism studied; row order is not kept.

Column: ijbsv21p6616s1.pdf-1-Gene
Genes (12): FTL, SLC40A1, HMOX1, GPX4, GSTM4, FTH1, PRDX1, GSTM3, IREB2, NQO1, GPX2, TXNRD1
